Paper: PMC5667988 (part 4 of 4)
Source: Rummagene, which extracts columns of genes from supplementary tables. Genes are given as human symbols even where the study used another organism, and not in the table's order.

Column: oncotarget-08-78642-s009.xlsx-Sheet1-Unnamed_23
Caption: enrichment analysis for each of the 6 genes.The gene-set of each gene (Pearson CorrelationCoefficient≥0.2, **Supplementary Table 8**)
Genes (2305): BAIAP2L2, MED1, PIM3, TRIM39, DHX9, CRKL, JAG2, SMARCA4, CTSA, ASIC2, UPF2, ZNF384, MMS19, AFTPH, WASL, PPP1R9B, CYP2C19, TSC22D4, ANKS4B, R3HCC1L, LATS1, DTX1, NHSL1, PDS5B, ZNF451, FZD5, PARP12, MRGBP, PCNT, EIF2S2, ALS2CL, VAC14, MSL1, B4GALNT3, PRKCSH, MYO9A, INTS6, TGIF2, THRA, ZNF251, SIK3, TMC7, GXYLT1, H1-0, RSRP1, VPS52, TACC2, DEPDC5, SUDS3, PCDH20, STAU1, ACAN, NAXD, RAI14, MAP3K2, TUT7, RRP1B, SEC16A, NEK9, CEP290, CCNI, ANKIB1, EDC4, PLEKHM1, PXN, REPIN1, NHERF1, ERICH1, IQSEC1, MICAL1, GATAD1, DOCK1, COBLL1, ECPAS, STX4, SRRM2, ATAD2B, CPSF7, IGF1R, SPRED2, CNOT11, FAF2, GAK, SRSF5, CEP63, NSRP1, TOP1MT, KBTBD7, MNMIP1, STARD7, BRCA2, RHPN2, GTF2IRD1, ATXN2, CES1, PCIF1, SLC9A8, IKBKE, PPP6R3, PHETA1, CELSR3, PHACTR3, ZNF219, USF3, NOL4L, KMT2C, GPR4, MTIF2, LRCH1, ZNF12, ATP9A, AMMECR1L, ITPKB, STX1A, KIR3DL3, TERF2IP, KIF16B, ELL, CTR9, ADGRG1, PTPN1, CLCN7, HECTD3, SF1, RANBP3, KIAA1755, ZNF777, F11R, LRRC31, ZNF395, RAB7A, ANKRD11, TBC1D5, PPM1B, CTNNBL1, PLAGL1, ZMYM2, HIBADH, TAOK1, TMUB1, RAB3GAP2, EPB41L1, PLEKHA4, MOGS, CHMP4B, NUFIP1, CSTF1, RTL6, SREBF2, FKTN, APOL6, TASP1, DENND3, GPR171, TSPAN33, ANKRD28, KLRB1, DAB2IP, GAB2, ATP13A1, FAM135A, SF3A1, ZFYVE28, MAU2, GET4, SPACA3, FBXW4, ZNF514, HPS1, PATJ, TCF20, JOSD1, LARGE1, MTG2, DOCK6, IRF2BP2, GIGYF2, PRPF6, AKAP1, CPNE1, UBQLN4, PSMD1, PEPD, MED13, PDCD4, TRMT6, SETDB2, SMAD7, TNIP1, PTPRA, TTC17, TCF21, TRAPPC9, IMPDH1, STK36, SNX21, ZNF574, WDR37, PWWP2B, CCDC93, SPTAN1, PHIP, BLCAP, PPP1R12C, CDK5RAP3, CEP104, EPHB4, FRAT1, ACSS1, CDK11A, RAPGEF5, CLK1, MTIF3, TGOLN2, RESF1, CLCN6, GAL3ST2, ZNF319, PPP1R3D, GAB1, SDC4, BCL11B, KAT6A, PPP1R26, PCMTD2, CEP350, COL4A2, VMA22, KLF13, DAXX, BMPR2, CROT, SUPT6H, PLVAP, KBTBD6, FGFR3, NSD1, BDP1, SLC39A5, SAMD4B, PLCB3, ASH1L, DENND1A, MUC13, AFAP1, SOWAHC, NCOA5, DZANK1, SLC4A2, CRYBG2, ARID1B, KCTD18, RNF44, EPS8L2, PRRC2C, CLIP2, AGAP4, GSK3A, RIPPLY3, NOP53, HMGB1, EHBP1L1, CYTH2, IQCE, UBE2R2, ELF3, RICTOR, GALNT11, TRIM56, PPFIA1, N4BP1, ATRN, MLXIP, CAMKK2, MAP3K4, NSF, DNAJC27, WRNIP1, TSC22D2, TOX3, DGKD, MTA3, ENGASE, EIF3B, DUSP8, PDAP1, SMPD4, PPP1R16A, SLC16A5, ABCA5, PARD6B, PABPC1, SIK2, SIRT2, ARFGAP1, RBM6, RNPS1, SLC7A1, APMAP, ZNF212, SETD6, CEP131, ZBED4, PTPN3, SMAD3, PCGF3, TUBGCP2, FIGLA, RNF146, MTMR11, SIPA1L3, RAB22A, GNB2, ANKZF1, FNDC3A, KAT2A, DTX2, UBE4A, NFRKB, TRPC4AP, IL4R, SEMA3B, FAM117B, CYP3A7, INSR, TRIM28, FBLIM1, ZC3H7A, LIMK2, IYD, NOD1, SPPL3, ITPKC, TATDN2, NXF1, CLDN15, MAP4K4, MAP1LC3A, PCSK7, CERS5, ZNF92, AXIN1, ORAI2, CEBPE, HDAC5, MPRIP, MOGAT3, DYNC2I1, HECA, NAA16, CHD7, KIAA0232, ANKRD13B, ZNF317, SOX4, WAC, ZNF85, POFUT1, EML4, NFS1, STAT3, ZBTB18, PHF14, CEMP1, TLN2, DSC2, RETREG2, DIAPH1, KDM5A, SPECC1L, RUNDC1, DEF6, ZC3HAV1, ATXN7L3, ESRRA, PDK4, CCNJ, ASAP2, CCDC14, EPN1, TMEM51, TNFRSF25, RAD52, CGN, UBAP2, EXT1, NCOA2, ZNF573, LSM14A, SART3, GBF1, VPS26B, PAK1, BRD2, CBY2, VPS41, TRAK1, MAN2B2, TBC1D22B, ASAP1, ZNF513, ELAVL1, ZNF264, RAB37, EGFR, PHRF1, ZNF160, SYVN1, SCRIB, WASF2, RBBP8NL, DSTYK, ZNG1E, ZGPAT, NEDD4L, STRN4, CREBBP, ANO8, AMPD2, HPCAL1, PTPRF, SENP1, CTBP2, ZFP36L2, OTUD3, DNAJC21, EML3, PDGFA, ABCC5, ANKRD26, ATP11A, CRACDL, TSC2, SETD2, MED22, CHD6, MAML1, ARHGEF7, GID8, SCAF1, CSDE1, GCC1, PLAGL2, FYRD1, TLK2, TMEM127, FBL, RBFOX2, NECTIN2, ATP13A3, TNRC6B, INTS1, IK, CEP170B, ABLIM2, BRD4, HOXA2, TNRC6A, FBXO2, PROX1, GSS, SFXN3, GDPD5, EPHA10, MICAL2, ZNF430, MIDN, ANKS3, ARID5B, PDXK, TMEM259, FBXO7, ASXL1, HM13, CYP27A1, RND3, SFSWAP, SACK1H, TRIM44, PLOD3, PMS2, KANSL1, ARHGAP35, AQP12B, CASP2, CEACAM3, SUN2, PRR14, TRIM26, TRIP10, BUD23, CES2, UPF3A, DNAJC14, HNRNPA0, MISP, DGKH, RPN2, INPP5J, SLC39A1, MTMR4, MYO1B, FHIP2A, KRIT1, HAUS5, ARHGEF10, VPS35, PROSER1, ATP1A3, RBPJ, YWHAB, PTCH1, KL, BLTP1, SSBP4, EFNA1, BAG6, FIP1L1, RANBP9, FERMT1, PEDS1, GPCPD1, KIZ, DNAJC2, USP54, ASCC3, TBC1D9B, TEAD3, STAT6, GLYR1, DSP, GRAMD1A, XRN2, HELZ, ADGRL3, N4BP2L2, ZBTB49, SART1, TGFBRAP1, HSPA5, EZH1, MXI1, PCDH1, R3HDM2, STRBP, TOM1L2, BORA, ACSS2, SUGT1, VEGFB, ATL2, PRR12, UNC5CL, VPS8, COLGALT1, OSBP2, CPAP, CRYGS, WDR27, UBR5, SH3D19, UTP3, ERCC5, NWD2, NAIF1, NSUN2, MYO5B, LARP4B, DCANP1, CDC50B, RBBP6, VGLL4, FANCF, ZNF830, POGZ, PRP4K, MAP3K7, TSPEAR, IFT54, U2SURP, CHD9, TRIM31, TMEM170B, EVPL, ZNF563, ZNF598, STX6, SLC9D1, ANO9, TNS3, ASGR1, RAPGEF1, PBLD, PTPN9, TFCP2, CLPTM1L, QSOX2, NUB1, GMCL1, ZNF746, SH2B1, SPINT1, TTLL4, INPP5A, SPRY4, METTL13, BABAM2, SEC31B, NAGPA, TRANK1, MED26, PRDM2, ZMIZ1, SNX33, CPNE2, ZBTB38, UBXN7, NFKB1, FURIN, FOXP4, GLCCI1, SOCS5, GNAS, TULP3, CBX4, RALY, KHNYN, RALB, TUFT1, KDM3B, MAST2, ZFHX3, OLA1, BAIAP2L1, MAP2K3, NRIP2, EFNB2, URI1, ENTPD6, CARD10, GORASP1, HNRNPUL1, CLCN2, SHISA5, FIZ1, ANO6, MST1, CDC25B, DIS3L2, MLEC, SRC, PEX14, RNF114, LASP1, LACC1, SLC12A9, SCAP, YBX3, E2F3, PTK2, NAT10, CDIPT, FCSK, ZNF148, TMF1, QTRT2, DENND1B, SS18L1, MUC20, ERLIN1, MICAL3, MACC1, PHACTR2, PRDM10, PALM2AKAP2, EXOC2, ADCY4, PRRT2, CAPN10, ANKDD1A, PATL1, INTS4, NPHP4, DHTKD1, SPG11, CEACAM1, NHSL3, FNBP4, AARS1, NAV2, MLLT1, SLCO2B1, NMUR1, CLTC, SLC25A13, VAPB, NUP98, DIP2C, DOK4, USP40, XPC, CTCF, SLC12A8, GNA12, NEMF, MNT, ZNF764, TUBGCP3, APAF1, DTX4, MAFG, TJAP1, NT5C2, LTBR, RALGAPA2, TLK1, RPIA, MAPKAP1, NHLRC3, DPP8, GHDC, GRTP1, UTP25, SLC22A5, ZBTB35, VTI1A, FBXW7, PNKD, CHD2, CNOT1, OR1E1, CDV3, RUBCN, ZDHHC23, TJP3, POU2F1, GNL1, RSF1, SPDYE1, PPARA, MYORG, DLL4, LIG3, SLC6A4, CFDP1, ITGA3, CCDC186, HOXA9, RALGDS, FNBP1L, PATZ1, OR4K14, GRB7, LZTS3, SLC20A1, HPS6, TTYH3, CDHR2, FGD5, CNNM4, DNAJC13, HNRNPUL2, PHF21A, GTPBP4, ITGB5, MCM8, FOXJ2, NOS1AP, BLTP2, EPCAM, ARAP2, HOOK2, CTNNA1, MORC2, LUC7L3, ANKLE2, CHAMP1, OSBPL3, HIF1AN, LRRC75A, HCN3, EPB41L5, PPP1R3B, RASA4, HNRNPM, FBXW11, GPATCH8, RBM12, PLXNB2, LAMP1, SEMA4D, YTHDF1, NUCLEOLIN, CHMP3, PRDM4, SRCAP, DMTF1, SPIN1, RNPEPL1, SF3B3, RETREG3, RAB8A, RBM26, NCOR2, BPTF, PTPN23, SEL1L3, DDX50, PHYKPL, CPEB3, RAI1, KARS1, MAVS, ABHD16A, FIG4, MLYCD, ARHGEF5, CUL3, ZNF3, ZNF324, ADRM1, KDM7A, HNRNPA2B1, GOLGA2, ZBTB7A, CYP4F8, PI4KA, ZNF621, LGI4, REST, ZNF566, MYO7B, NEDD4, EIF4G1, CTAGE4, RPRD2, KTN1, ZNF142, MAPK13, OVGP1, CD2AP, FYCO1, DENND11, VIL1, PHLPP1, MYO9B, SPHK2, ARHGEF12, TASOR2, NOL10, DNTTIP1, PPL, MIEF1, ZNF217, BAHD1, TMEM131, PPP1R14D, ETV6, KDM4C, MPHOSPH10, RPL23, FBXO34, ERBB2, MAGI3, NISCH, OBI1, RAPH1, RO60, POR, SLC39A13, FMO4, DMTN, SLC25A2, ZSCAN25, SMG5, ZFC3H1, MYC, MNX1, PANK1, LRP11, APLP2, FLII, SLC12A6, SUPT7L, RNF39, ITPR2, CTNND1, FOXJ3, SLC25A25, USP19, BTN2A1, AJUBA, TPP2, CARS2, MEP1A, DNAJC11, PLEKHG3, TBX19, UPF1, YPEL3, HEATR5B, BNIP2, TAP2, HOXA10, ZBTB4, RING1, ACR, CHD4, CCNL1, RBM15B, EFCAB14, PDZD7, CCDC146, INO80D, ILDR1, TMEM119, CRTC3, PLA2R1, PDIA6, RAD54L2, ZC3H13, VPS4A, GRIN2B, RPL28, WWP2, DAPK2, CSTL1, KAT7, UBE2M, SLC46A3, CNOT3, PSD4, RBAK, MED15, ARID3B, ZBTB2, TRIM8, RAB35, PUM1, STK10, LMNB2, USP36, FMO1, LRRC75B, ZNF638, DHX8, VPS13D, KIF13B, ARGLU1, NPEPL1, IFNLR1, ADARB2, M6PR, CSNK1E, PPARGC1B, BCL2L1, DST, TRAPPC10, AFDN, USP42, TNFAIP3, RERE, HOXA11, TOMM34, DNAJB2, SULF2, TARBP1, MBNL1, CXXC5, FUT4, CLASP1, TAF15, PPM1H, ZNF37A, CDK12, YAP1, ABCF1, CDC16, PHF2, CCT6A, SUPT5H, PMEPA1, SGSH, BTRC, ZNF263, VPS39, ZNF234, WDR59, GOSR1, PABPC4, TAF4, TRIM13, NFE2L3, SEC24C, CACNA1D, TEX261, ZNF696, DDX6, DLGAP4, RRP12, RBM17, APPBP2, ZC3H18, GRID1, PRPF31, XYLT2, HIPK1, ZNF512, NOMO1, RPTOR, NOL8, HTR4, AMBRA1, PITPNM1, PIGT, DHX16, TAF3, HERC4, AMY2A, TMEM63B, CES4A, LENG8, TMEM63A, MBNL2, ANKRD10, TP53BP2, STRIP1, PDE8A, ATG13, DLG5, KLHL42, HNF1B, ZNF398, MTR, PLTP, ITSN2, SUPT20H, MBD5, MROH1, SGIP1, AGPAT1, ZNF518A, PAN2, RFLNA, ZCCHC14, FBXO31, EIF4H, NPEPPS, ZNF875, RASSF6, OVOL1, SERINC1, DVL3, XPO6, WNK1, ZNF318, EHMT2, FUS, PCID2, SLC13A2, SAMD12, PABPC3, GPR39, CWC25, YPEL2, LCOR, VPS37C, EMSY, CEP250, SP2, VRK3, KCNRG, FBXO11, EBLN2, ZNF133, PTCD1, MARF1, GCN1, PLEKHH1, UBAP2L, KMT5B, C2CD2L, FAM53B, FAM217B, HNRNPR, VPS13A, SHPRH, MGA, MARVELD2, SCAF4, TULP4, LRRC10, DUSP16, POLR3E, GIT1, EP400, USP47, NBPF3, RPL11, KMT2A, RBM14, PPP1R10, SNRK, PLEKHA6, STAB1, TM4SF20, SH3PXD2A, BIRC6, OR7A5, OSBPL11, GYS1, CASC3, RIPK1, JAK1, EIF4G3, DCAF8, CGNL1, SETD1A, PLXNA1, CLIP1, SLX4IP, ATG9A, GGT7, AKAP8L, VWA8, PLA2G4F, GTF2I, ZNF500, COX19, VPS51, CNOT4, RFFL, HSP90AB1, ZBTB7B, SLC22A3, KCNK5, PDCD11, ZBTB20, ATXN2L, RPAP1, SUSD6, SAPCD1, FAM222B, ZNF587, SERINC3, DNAJC5, EPN2, DNAJB12, MTHFSD, CERK, ABCC3, CYP4F12, GPR55, ICE1, TYK2, NACA, CDK13, VPS13B, YY1AP1, JRKL, MBD6, HDGF, ADAM17, AAR2, ELP1, CNOT12, CEL, SIRT7, ITGB4, NUP62, ADGRA2, AKAP9, ANAPC1, KIAA1549, HDAC10, WDR81, OPTN, OSBP, CRY2, ABR, NCAPD2, SLC9A1, SPAG9, MYH14, WDR82, SPATA13, DPF2, PLXDC1, TSC1, DHX37, MAP4, RAX2, SMARCC1, ZNF227, PLEC, PHC3, PI4KB, TSPAN3, DUOX2, GIGYF1, TRIP12, ZC3H7B, ABLIM1, PHF10, VEGFA, PHF13, RIC8A, TNFSF11, USP34, STXBP2, DCAF1, RNF43, PLEKHA8, TGFBR2, KCNMB3, ZNF407, ADGRF4, DDX42, RAB29, ZNF335, NF1, KAZN, CDHR1, SLCO2A1, MFN2, TMED9, ANKRD12, RNF216, CDH1, ZSWIM1, PLXNB1, MCF2L, SLC3A2, UBC, TEF, RAPGEF2, SLC25A27, BRPF3, TPD52L2, ADNP, DVL1, PPP2R1A, TPR, KMT2B, TYW1B, PASK, TRRAP, KDR, SLC25A28, SAFB2, CDK5RAP1, MXD1, RAB11FIP4, CUL4A, PRKDC, SEC16B, ACTR5, TENT4A, APPL2, SETD1B, RALGPS1, CNOT6L, GSE1, NBEAL2, CBFA2T2, PEX5, TCF7, DTNBP1, MBTD1, EZH2, KPNB1, PHF20L1, DCP1A, CAMTA1, MBD2, COL27A1, LRRC37A3, NHERF4, WBP4, PNPLA2, FUT6, CAMK2G, GZF1, SACK1E, PACSIN2, LRRC37A2, ERGIC3, ARHGEF2, NUMA1, ZFYVE26, EP300, GGA1, ZZEF1, SPIDR, SELP, BTBD8, HERC2, MGAT4B, TNFRSF1B, KANSL3, CSNK1A1, INTS5, DDX21, SLC45A4, AHNAK, PDK2, AAMP, SOX9, CYP3A4, FICD, CDH5, GRB2, RIN2, SBF2, CUL1, DNMT3A, PURA, LUC7L2, DYNC1LI2, SLC2A12, GLG1, ZBTB39, ARAP1, MAGI1, TNFSF15, CSE1L, MON1B, NPLOC4, PILRA, AOAH, ASCC2, PIK3C2A, SHKBP1, XPO5, DYNLRB1, ZNF680, BCLAF1, PARN, ANKRD13A, CDK19, SLC39A7, RSU1, ATP1A4, SH3BP4, ASTE1, AP3M1, TFDP1, PODN, ADD1, CLIC5, PIGU, RAB40C, NFAT5, MET, PRKN, SCAMP4, CDC42BPA, MTURN, ZFP64, LY75, PKP3, SYNJ2, AMOTL2, POM121, FRMD8, EMILIN3, ZNF468, HERC1, ILF3, PDPK1, ZNF440, SPTBN1, NPAS2, ARHGAP21, RALA, KBTBD11, DACH1, SPATA2, ZNF629, KCNH8, MGAT3, AP2A1, ACHE, EDEM2, XDH, ATG2A, ARHGEF10L, SPRYD7, PSME3IP1, KIAA2013, EIF3A, UTP14C, CILK1, ULK3, INO80, ARID4A, ATP10B, BRD7, ERP44, NUP153, ZNF444, PTK6, SLC37A3, BTBD9, ID1, PARD3B, IGSF3, DNMBP, HKDC1, ZNF282, HPS4, WDR46, CAPN1, PDE6A, SPG7, FCGRT, ST13, SLC35G1, HABP4, SLC12A7, RBL2, ASB13, LPP, NAALADL1, RCC1L, PLEKHG5, GTPBP1, FOXO3, CEBPB, CAD, CNTN3, SLC6A6, ZNF473, FAM209A, ZNF768, DCLRE1C, TCF7L2, DDAH2, TMEM150A, IKZF4, ADCY3, ESYT2, VIPR1, P4HB, LPCAT4, WIZ, NOTCH4, CD34, PLB1, NKTR, FAM117A, PPRC1, ARHGEF11, AP2A2, GRN, ZMIZ2, HADHA, DENND4B, GATAD2A, SMG7, IP6K3, PLEKHG4, GARRE1, MYO10, USPL1, RSRC2, ARPC1B, CATSPER2, OR2V2, ASXL2, TMEM181, KDM4B, PLEKHG1, GRK5, UNK, SMPD3, PNISR, ZCCHC3, EIF6, L3MBTL1, ZNF800, KHSRP, EEF2, RASAL2, RAPGEFL1, TMEM184B, DNAJC7, REPS1, ZXDC, MMRN2, COL9A3, IGF2R, ABCC6, GRAMD2A, SLX4, UBR3, KAT6B, ABCC10, SRSF1, ZNF507, CPSF1, PAXIP1, CEBPG, NECAB3, ITIH5, WFDC10B, MAST3, LARP1, GON4L, EIF2AK1, RNF32, AGO1, GTF2F1, CDC14B, CDK8, DHX38, IRF3, FAM193A, GRINA, SOS1, SERINC5, KIDINS220, DDB1, ZNF366, CERS6, ACSL5, NPHS2, HNRNPU, ANKRD27, TAOK3, GIT2, TM9SF4, BRD3, PHLPP2, WAPL, TUG1, NCOA1, FOXN3, TNFRSF1A, CCDC97, NUP58, HERC3, ADGRE5, AGT, CRAMP1, PLA2G12B, CIZ1, CRACD, STK24, SETD5, SMARCAL1, PIK3C2B, CEP162, MYO15B, LIPE, CLK3, CYP4F2, PPM1G, CSNK2A3, ASB8, ERBB3, AP3D1, RNF135, ZNF106, AMT, RTF1, LNX1, TBC1D22A, SF3B2, SLC5A6, ATAT1, ESPN, C2CD5, IGHMBP2, RAB11FIP2, CHDH, SNTB2, DSG4, COPS7B, ANKS1A, SLC35E4, B4GALT5, SIN3A, CHERP, LSMEM1, ZHX3, NOLC1, ZNF653, ZDHHC7, IST1, ARID3A, OR7C2, ROCK2, PTBP1, CSNK1G2, SPATA25, BAP1, FBXO46, SETDB1, RC3H1, BECN1, F7, EIF4ENIF1, MTRF1, KDM1B, CMTR1, TPX2, FAM3C, RNF149, MTOR, PDCD6IP, RAB24, ALMS1, TTC22, MROH7, TJP2, ZNF236, DAGLB, PRKG1, FARP2, TNPO3, PI4K2A, BICRAL, AMY2B, CTDSP1, GPRIN2, MAP4K5, FNIP1, RBM12B, SSUH2, PURB, AKT2, CCP110, PCK1, SNRNP200, SPIRE2, WIPI2, POGK, CBLB, ARL8A, MTMR3, ANKS6, KDM2A, ADAMTSL3, ZNF224, DDR1, PNLIPRP2, STRN, SRF, UBL3, PCSK5, RYBP, RHOBTB2, MPHOSPH8, TDRD3, XRN1, IL34, ARID1A, PNN, DNMT3B, SUGP2, TUBGCP6, CAPN5, MVP, ZNF490, PDE7A, TAX1BP1, ZNF19, FOXK1, KIF3B, SMG1, BRAT1, PSME3, ELF1, MED24, STARD13, IGSF9, PUM2, RSBN1L, FRYL, CAMSAP3, KBTBD2, DCUN1D2, FRAT2, MED4, SRRT, ZBTB43, SLC38A1, XRCC1, ZFAND3, PHF3, CTTN, EPHA1, EFNA2, H3-3B, SON, WNK2, GAPVD1, GOLGB1, ZSWIM3, ACIN1, CNGA1, TBC1D24, ZNF687, MUC17, ARHGAP45, NACA2, SLC20A2, MADD, GOLGA3, STK4, HIVEP1, PRSS8, KCMF1, NR2F2, CAPN15, RBM5, SSH3, ZNF343, GIMAP8, KIF1C, CORO2A, EPAS1, B4GALT6, CDHR5, ACTN4, ULK1, SNX9, ZNF609, SNRNP70, LTA4H, FBH1, DENND5B, IRF6, PLCG1, MYH7B, GIPC2, GMEB2, SAP130, AGFG2, ADGRG5, FAM171A1, TTI1, UCKL1, H6PD, ANKFY1, TENT4B, HNRNPD, SCT, VPS54, AKAP11, ARRB2, TFEB, NBPF15, SBF1, ZNF91, OTUD7B, FLNB, NRN1L, HNF4A, PGPEP1, MON2, THSD1, OR51B6, ZC3H4, ABAT, PTPN12, DGCR8, ZNF664, ITGA2, TRPM6, ABCC1, CABLES2, TFAP4, UBE3B, EPS8L3, PLXNA2, SHANK2, PWWP2A, SRPRA, UBN1, DBNDD2, AATF, INPPL1, TBC1D14, SLC52A3, ALKAL2, ZNF780A, NET1, LRRC32, ZDHHC5, JUP, TRIO, CACNB2, KDM6B, CNKSR1, ZNF692, GPATCH1, RAB3IP, ERC1, CDR2, FBXO41, NCOR1, SLC35F6, AEBP2, GPD1, PITPNM2, NEU1, CNKSR3, JMJD1C, BMS1, EEA1, RARA, VDR, DGCR2, HMBOX1, DDX27, LPIN2, ZMYND8, UBQLNL, SLC7A10, AVPI1, ACOT11, CBL, GPATCH4, UBOX5, URGCP, SEC63, TOB1, BRD1, MFSD6, CDC37, MBD1, PAPOLA, MED13L, CCDC6, SMURF1, CAPN7, KCNK10, PARD3, HIVEP2, MCM3AP, NFATC3, PICALM, FARP1, GGA3, PAN3, GNA11, TBC1D2B, CRCP, TMEM94, MRTFB, PARP4, PARG, WDFY1, CSNK1G1, HNF4G, ZNF43, MYO7A, BTNL3, MYH9, DOCK9, LRP1, CNPPD1, DROSHA, LPIN3, AP1M1, ADO, C2, TES, ARHGEF18, NCK2, IWS1, HHLA2, DUSP18, RAB5A, SALL4, BANP, RASGRP3, ANK3, AGBL2, CLN8, PLCD3, NCOA6, MFHAS1, GALNT4, MGRN1, NBR1, USP10, DIDO1, LRP5, PRPF40A, TEX2, LNX2, KDM2B, RPRD1B, NDRG3, TPP1, NDE1, RRBP1, MKI67, TBC1D10B, CDC42EP4, TM9SF2, MERTK, ZBP1, RBM39, ARHGAP32, MYRIP, ZNFX1, STK40, TRIM4, BTAF1, GOLGA4, AOC1, OGA, PLEKHA7, SORT1, VOPP1, ATF6B, GSK3B, SFI1, TTPAL, ATXN7, TET3, NIPBL, ATG4B, ZC3H11A, BLMH, GGNBP2, ATP7B, CKAP5, RTF2, FTSJ3, MACROD2, SRGAP1, HSPH1, SENP6, CCDC149, RMDN3, RELA, IFT88, KCNJ14, NCOA3, KMT2E, ARIH2, CELSR1, TEPSIN, ZKSCAN1, RIPK4, ETV4, SURF6, TOP1, RREB1, CLK2, SMTN, PCBP1, RHBDF1, ZNF782, MYCBP2, HTT, EEIG1, TTC3, KMT5C, ITPR3, LEMD2, PRXL2B, OR5D18, ITCH, RCBTB1, BCL9, AGAP3, ELN, TERF2, MAPRE1, CCND1, BAZ1B, NOD2, MEAK7, E2F4, COASY, SZT2, WDR1, NES, DOP1A, PTPRH, CCDC92, EEF2K, CRTC2, ARFRP1, HNRNPH3, MAN2A2, SP100, ZBTB40, TFCP2L1, PCLO, DHRS12, KIAA1217, MYO1D, TPCN1, SLC24A4, LSM14B, NEIL1, KIAA0319L, ZYX, ZNF337, HGSNAT, CUX1, TSPYL1, PTBP3, CERS2, BMF, PTPN6, NOTCH1, SUZ12, TCAF1, CCDC9, NFIX, RNF20, MKLN1, EXOC7, MBTPS1, ARID2, SETX, ZNF146, TRIM24, RAD50, PTEN, SUFU, INPP5F, PRRC2A, BRD10, SORBS3, RDH13, PHF20, SKIC3, RAB11B, BRWD1, YEATS2, PILRB, ATP8B1, AGPAT3, BIVM, ZFP14, ZNF592, SND1, ZNF462, STK25, MOCS3, TARDBP, LMTK2, CSRNP2, WDR11, LMO7, MED29, CRIM1, ANKH, PVR, LIG4, CASP8, ALDH18A1, RBL1, SORL1, ARFGEF2, SMC3, XPO4, TBC1D32, MMP15, IL17RA, YLPM1, USP35, RAB11FIP3, MBOAT7, LIMK1, SNX19, SLC7A6, USP7, NGEF, U2AF1, DYRK2, FOSL2, DAGLA, SSRP1, PREP, ESRP2, CDK6, TP53INP2, ARHGAP39, BTG2, ZNF57, PAXBP1, PLEKHG6, CLEC16A, CTDSP2, PPP1R15A, ZER1, ZNF112, NR5A2, AK9, VAV2, BRPF1, TM9SF3, RFX1, SHOC2, EIF2B5, NUDCD3, CLK4, SLC35H1, MTMR14, R3HDM4, DHRS11, LAD1, ZNF274, CAB39, GPAT4, DNASE1, HOXA1, EFTUD2, UBE2Z, F10, SLC2A4RG, MKNK2, PPFIBP2, DHX35, ATP5F1E, WASHC4, ZSCAN22, CYP2S1, DIS3, SLC26A11, MYO1C, HGS, AP4M1, GUCD1, PER2, GPHRA, SPEN, DNPEP, SLC4A1AP, NEK3, ZNF646, SLC17A4, EHMT1, SMPD1, HIPK2, CTTNBP2NL, HIC2, STK11IP, DAZAP1, SNX27, DNAJC3, LPAR5, IPMK, RNF6, AFF4, BCO1, STMN3, MLLT6, TSHZ1, NUAK2, ARHGAP42, SLC7A4, PBX2, PRR5L, IRS2, KLF7, ARHGAP17, TGM2, ARID4B, ITSN1, MDC1, MEPCE, EAF1, STIP1, EGLN2, CDH17, AGAP1, TRIM52, TBC1D13, PPDPF, ZFYVE27, ARHGAP27, IPO5, STX16, FUBP3, BOD1L1, IER2, RANBP10, FAM120A, CALCOCO1, SEC23IP, PRKCA, TIMCC, FAXDC2, ATP2A2, STK38, ZNF180, UBE2Q1, RAB17, WDFY3, PRKCD, RNF10, MYOM3, ZNF786, HIP1R, CAMK2N1, SLC1A5, RTKN, IGF2BP2, PIEZO1, TLE3, KIAA1958, MYLIP, ITGB1, SARM1, LRIG1, OSBPL2, NELFCD, MDN1, XYLB, SLC39A14, RUFY1, TCF3, GGA2, USP22, SIRAL2, ADCK1, UBTF, PDLIM1, POLDIP3, ATP6V0A1, ZNF235, FOXO1, TRIM33, UQCC1, ANXA11, CFL1, AKAP13, PIK3R1, TMTC4, CIC, LAMB3, LRRFIP2, KIF12, MACF1, ARHGEF1, LRP6, GTF3C1, YTHDC1, MYO1E, DPM1, PTPN11, USP31, GTF2F2, NUP205, MARK2, PDZD8, ADCY6, SEMA4G, SORBS1, TMEM184A, MKRN1, AP1B1, CSTF2T, KLF5, FTO, KLF3, FLT3, ANKRD17, ARCN1, RNF40, TOP2B, EDN3, PPT2, SAFB, PTPRK, CYP2C9, EHF, IL22RA1, NFE2L1, UBE4B, PRDM1, PRKD2, EIF4EBP2, SMARCD2, SLCO4A1, SYNE2, MAP2K7, PIKFYVE, SLTM, EXOC4, ATIC, HOOK1, CDYL, AHI1, RIF1, ZNF585A, CYP2B6, MYO1A, LRRC2, MGAT5, GALNT10, KMT5A, MAP3K13, CFAP44

Column: oncotarget-08-78642-s003.xlsx-Sheet2-Gene_Symbol
Caption: of genes located on same focal amplification fragment. (More detail can be found in **Supplementary Table 2**)
Genes (83): NCOA6, PXMP4, TP53RK, NCOA5, HM13, AAR2, MTG2, CTNNBL1, ELMO2, RALY, TGIF2, PIGU, EPDR1, ITCH, DDX27, NFS1, UBE2V1, STAU1, GMEB2, STK4, ERGIC3, FITM2, VAV3, NOL4L, TRPC4AP, UQCC1, ZSWIM1, SS18L1, CBFA2T2, EIF2S2, DHX35, HNF4A, SPATA2, CDK5RAP1, CHMP4B, MAPRE1, TPD52L2, PLAGL2, ASXL1, RPRD1B, RBL1, ATP9A, ARFGEF2, PCIF1, RTF2, DPM1, PRPF6, RPN2, ZFP64, KIF3B, NCOA3, CHD6, ZSWIM3, GID8, NDRG3, TTI1, YWHAB, TM9SF4, MOCS3, YTHDF1, ACTR5, RNF114, PPP1R3D, DIDO1, SNX21, TAF4, NELFCD, SLC9A8, CPNE1, ADNP, PHF20, PTPN1, FAM217B, PDRG1, SLC35H1, SHROOM4, TTPAL, LSM14B, SERINC3, VAPB, RALGAPB, GGT7, CEP250

Column: oncotarget-08-78642-s003.xlsx-Sheet4-Unnamed_1; oncotarget-08-78642-s003.xlsx-Sheet4-Unnamed_3
Caption: of genes located on same focal amplification fragment. (More detail can be found in **Supplementary Table 2**)
Genes (32): DNMT3B, KIF3B, C20orf203, EFCAB8, CCM2L, NOL4L, ASXL1, SUN5, HM13, TM9SF4, COX4I2, TPX2, POFUT1, MYLK2, BPIFB2, MCTS2, BPIFB6, PLAGL2, COMMD7, ID1, DUSP15, BPIFA2, FOXS1, HCK, XKR7, PDRG1, BPIFB4, BPIFB3, TTLL9, MAPRE1, BCL2L1, REM1

Column: oncotarget-08-78642-s003.xlsx-Sheet4-Unnamed_9
Caption: of genes located on same focal amplification fragment. (More detail can be found in **Supplementary Table 2**)
Genes (13): DDX27, B4GALT5, PREX1, ZNFX1, PTGIS, SLC9A8, STAU1, RNF114, ARFGEF2, SNAI1, CSE1L, KCNB1, SPATA2
